Paper: PMC6906306
Gene lists read by software from the paper's tables and supplementary files (Rummagene). Names were converted to human gene symbols, whatever the organism studied; row order is not kept.

Column: 41467_2019_13605_MOESM4_ESM.xlsx-Fig2A-Gene_names
Caption: after decellularization, a mass spectrometry analysis was performed on the powder form, before pepsin digestion**1**  Supplementary Data 1
Genes (1602): SNX2, LONP1, TMED10, DNAJA1, ARPC4-TTLL3, PRKAR2B, RRM1, GYS1, PFN2, ETF1, MTMR9, FUS, SEC31A, SEC22B, RPL15, STOM, EXOC3L2, HNRNPUL1, AP2B1, MCM5, RFC4, ITGB1, DPY30, USP48, UBE3A, PTBP3, AGRN, FES, LAMA4, SLC25A6, DAPK3, TIMM44, AGR2, UNC45A, RPS12, RAB3GAP2, AHNAK, LPP, CAD, TAGLN, HSPD1, SORBS2, PDIA5, HP1BP3, STXBP3, ERP44, DHX9, CBX5, NAMPT, HSPB1, RPL30, NARS1, TNPO2, RHEB, NCBP1, EIF4G2, GAK, SKIC8, SNRPF, TXNRD1, RAVER1, FHL3, ATP6V1A, MTREX, CBX3, SNRPE, ARPC5, LIMK2, CPSF1, DSP, IDH3A, SRSF7, OTUB1, WDR1, LASP1, RHOT1, BAZ1B, PCBP2, SNU13, PDLIM7, RPA1, CAVIN2, DDX39B, U2SURP, SCAF4, CLIC1, DNAJC3, DDOST, RPS23, CLASP2, RABGAP1, FERMT3, HEATR5B, ABCF1, XPO7, FKBP10, ACSF2, PPFIA1, CORO7-PAM16, EHD1, DOCK1, NOP58, SUPT5H, THBS3, IPO8, RBM42, SLC25A3, DPYSL2, POGLUT2, COL6A1, THRAP3, ACTR2, DEK, COL6A3, PEA15, DDX5, ARPC3, UCHL5, TCP1, GOLPH3, ABCF2, MMUT, LRBA, YWHAQ, PSMA5, MATR3, ANXA4, FAM120A, HMOX2, LMAN1, EIF3L, HNRNPA0, C1orf198, RBM4B, SUCLG2, IGBP1, CNPY2, RBM12, GRK2, FARP1, RPL21, KPNB1, PDXDC1, TMBIM6, SFPQ, NUP205, HSP90AB1, TGFB1I1, AKR1A1, VPS51, RAC1, MTMR2, HSPA12B, PCNA, SEC23A, RPL32, NEK7, AGPS, SERPINH1, CLPTM1, RAD50, CTPS1, HDAC2, HIC1, RPS14, EXOC6B, GNA11, TMEM263, FBN1, ARF5, INPP5D, FLNB, PDCD4, RTF2, VBP1, LIMS2, NT5C2, JAK1, OSBPL8, NEK9, NID2, CC2D1A, DCP1A, CCT6A, PTGES3, COL1A1, PUF60, SMPD4, SEC23B, DDX39A, NIPBL, POLD1, LMNB1, HSPA8, ARAF, ASNS, SMTN, COPE, VWF, GIT1, SARM1, H1-2, DSTN, SYNE2, UPF1, RHOC, CAPZA2, RAP1B, IMPDH2, LGALS3, FBLN5, MACF1, IQGAP1, FH, COLGALT1, PLCG2, ATP6V0A1, TPM3, EHD2, EXOC1, SULT1A2, RPS28, ATP6V1B2, CYB5R3, ATP5MG, TUBB4A, CNDP2, MAGOH, SPCS3, ANXA7, PITPNB, H1-0, ZC3H11A, ABCE1, RPS5, BAG6, UBA5, NNT, CSNK2A1, LAMB2, RPL27A, GTPBP4, USP14, CORO2A, AP3D1, EIF3B, LPXN, IDH1, MYH14, UBAP2L, MSN, RAB8A, CYP20A1, CPNE3, VCL, CRNKL1, SNRPD1, GAPVD1, ENO1, STK10, YBX1, RPS6KA3, EIF3F, NSF, UBLCP1, MCM6, PAK2, EIF4H, POLR2B, ALDH6A1, UBE2C, NID1, API5, MAPK3, ATP2A2, NFKB1, ARHGAP31, ALDH18A1, PTPN11, SNTB2, PCYT2, ATXN3, ACADS, ATP5F1C, FEN1, HINT2, ACAP2, EPB41L3, ACACA, PRKCA, GNB4, SMARCC2, EIF4E2, CBFB, PRP4K, NME1, MPO, MAP2K1, SPTAN1, SBDS, DERL1, CAVIN1, NCAPD2, RPL7A, CLIC5, GMDS, CDK5RAP3, PCMTD1, SNX12, FLNC, NRBP1, ARHGAP4, PRDX1, CAMK2D, GBF1, ANXA2, PSMC2, HSPB6, VASP, RAB5C, UBP1, RELCH, DHX30, H1-10, TIMM50, EHD3, FKBP9, SUN2, DDX50, ELOB, MYEF2, RPLP1, MYL6, HGS, SCFD1, EGFR, SLC25A13, TES, IDH3B, PSMC3, EIF5A, SKIC3, HSPA4, NOSIP, TMX4, ARPC1B, MMS19, RFC5, PPP2R2A, MCM2, ETFA, CASK, ARCN1, AP3B1, EXOC6, EHD4, DNM1L, PRKRA, DOCK2, WAPL, MYD88, RRAS, PPIE, STX18, ASPN, GOLPH3L, IGF2BP3, TGFBI, COPG2, SRSF1, ALDH2, UGGT1, ATP5F1A, SUPT16H, SQOR, SIGMAR1, ATP6V1C1, CALM3, ILK, TUBGCP3, LUC7L, POLR2H, NDUFS3, TIA1, NAPA, CHD1, DNMT3A, ERH, NOP56, SEC61A1, PRPF19, PSMA2, PSMD10, PARVA, HNRNPLL, PKN2, CTBP1, TOMM40, PRPF31, CPSF3, GLG1, XRN2, LMNA, MAP1B, OXSR1, VCAN, EIF4A2, KCTD12, CRTC3, ATIC, BDH2, FLOT1, PRPS2, HSPA1B, RPS3A, HMGB1, HSPA4L, ATP6V1H, CNN1, BGN, MACROH2A1, RPL9, AARS1, ABCD3, VTA1, ZNFX1, RBBP4, SRPRB, ZC3H7B, ACSL4, GPC6, H3-7, RTRAF, PTPN9, PLD3, FKBP5, CTNNB1, NRF1, USP7, DDX42, ATP6V1E1, TOP2B, ASPH, AKT1, TXNL1, XRCC6, PICALM, RALY, EFTUD2, PRAF2, MCM4, MX1, ARMCX3, RANBP1, COPB2, PRKD2, DYNC1H1, MYO7B, FLII, PBRM1, JUP, NELFCD, PPIA, UBR5, RFC3, SAE1, EFR3A, RPS20, TMX1, RPS9, FN1, ABR, P3H3, HSD17B10, TRIM28, FXR2, ATP5PO, HNRNPC, RPL13, PIP4K2A, RAB11B, SMYD5, MCU, ITPR2, CORO1C, GPD1L, FMR1, RAD23B, NUP133, DHX15, SAP18, CAT, MYH9, ZEB2, TM9SF3, CANX, TASOR, MAPK1, NCK1, GABPA, GTF2B, PSMC4, COL4A6, VPS33B, AP1G1, MDH2, PAK4, DRG1, USP10, UFL1, PSMA7, TUBB, ACLY, TENT5A, RAB13, TUBG2, NAT10, NKX2-3, VCP, RPL28, AFG3L2, HBB, TWF1, GNAO1, STK4, STK11, PTK2, CRKL, RAN, EEF1A1, ACSS1, TRAM1, VCPIP1, RPL3, MCM7, NXN, UBXN1, IPO5, SRC, KHDRBS1, TCERG1, RRAS2, CDK2, VPS18, KMT2A, ARFGAP3, NONO, DIAPH1, COPZ1, ARHGEF15, USO1, CNOT9, CBR1, ARF4, CRTAP, TXNDC5, SEC24B, ABHD6, GPD1, TNS1, FERMT2, FARSB, FMNL3, NDUFS2, AP1B1, DUS3L, MPC2, GRK5, NEDD4, SGCD, NCLN, MAU2, EIF1AX, PRDX4, OAS1, GTPBP1, RPS6, PRMT1, MSH2, CRYAB, EIF2S3, SEC24C, TOM1, VAV1, VPS4A, PES1, RBM14, PPME1, SF3B3, CAB39, PSMD2, COL6A2, MYO6, XPO4, LETM1, MSH6, WDR82, ARHGAP17, ARHGAP1, FBL, NBAS, COL21A1, ACVRL1, DDX17, POLR1C, RAB24, ITPR1, MYL9, ELMO1, SART1, DOCK6, FHL1, PYGL, MAP2K3, EDC4, CTR9, SEC13, RPS3, SRSF2, TMEM135, UMPS, SLC25A12, NLRP6, CARM1, SAMHD1, RAB9A, RPL36, SNX17, NSUN2, PTPRE, LGALS1, XPOT, RAB1A, UBA2, NFKB2, RHOA, CNOT1, LSM2, RPL23A, PABPC1, MALT1, SMC1A, KRAS, CYRIB, THY1, SLC25A20, LDHA, CKB, STRIP1, ANXA11, EIF5, HNRNPA3, MAP2K2, HYOU1, PPP6C, CHMP7, RAP1GDS1, NAV1, HSPA9, TUFM, PSMC1, COL5A1, LAMA5, SLC25A24, PDLIM1, FYN, HM13, RPS24, NCKAP1, SMCHD1, XAB2, LRCH3, RPL17, GPX7, TLN1, ANP32E, DCLK1, TUBA4A, AHSA1, HAT1, GNAQ, PIGU, STT3A, SH3BGRL3, NPL, SEL1L, GNL1, GNAI3, TPR, POLR2E, DAB2, CNP, SYN2, CAND1, HEATR6, CALD1, ZW10, LYN, GDI2, SNX3, CYRIA, DAAM2, AIFM1, WASHC5, SMC2, TKT, TRIP12, FARSA, SRRT, GMPS, TRAPPC4, RPS15A, MAT2A, SEC61B, COL2A1, RPLP0, RPL24, BSDC1, NOMO1, CASKIN2, ABCB7, RNF213, IPO9, QKI, DNAJB1, RBM39, SMC3, DCD, NUDT21, DHRS11, ITGB2, GRIPAP1, CDC5L, GTF2I, RPL12, ARIH2, ANXA5, FHIP2A, KANK2, SBF1, RPS27A, HNRNPR, EXOC8, RAB31, RASIP1, H2AZ2, SUGP2, SHMT1, BZW1, LEMD2, RRAGC, PSMD5, UBR7, IPO7, RTCA, SEC24A, POLR2L, LIMA1, PUS1, OLFML3, EPX, TAX1BP3, ANK3, ANKRD13A, PNPT1, DBNL, GALK2, KHSRP, MYADM, ATL3, PEX5, LDHC, ASH2L, TEX10, UBE3C, ARFGAP2, FASN, SON, ERC1, PSMD6, NDUFS1, SPCS2, EIF3E, NPM1, ATAD1, BCCIP, CSE1L, EZR, RUVBL1, GLUD1, FSCN1, G6PD, MFAP5, HNRNPD, HDLBP, UBE2D2, SYK, PDHA1, RAB5A, RACK1, NUDC, MAPRE1, CCT2, PDLIM5, ZBTB20, RFTN1, NIBAN2, UBA6, COPS4, SND1, NMT1, USP15, IPO11, UBR4, HNRNPAB, STXBP1, MTOR, MYO1E, EIF4G3, USP47, RPS15, FAF2, USP5, ACTR3, RTN1, GORASP2, PRPH, MYO1D, TUBB8, PDIA3, COL6A6, VPS26A, RPL5, RAB10, DRG2, SNX9, ALDOA, MX2, TAGLN2, GUCY1B1, PRKAR1A, SF3B1, SSRP1, RPS16, TRIO, ARL3, C12orf57, VAV3, SLC25A1, ATP2B1, TCHH, SEC23IP, LDLRAP1, VKORC1L1, KIF20A, CMPK1, PPP2CA, PGD, PRPF4, MAT2B, RAB1B, HACD3, RAB21, MOV10, PPP2R1A, XPO1, DDRGK1, PDIA4, ITCH, SSU72, CFL1, MAGT1, STAT3, RCN3, PTPN6, COPS2, PSMD11, RPL7, NDUFV1, COPG1, CTNND1, TINAG, TXNIP, GNA13, UBE2N, TRRAP, TMEM43, CELF1, CDC37, DIS3, LDHB, MACROH2A2, SF3A1, PMM2, OPA1, CNN3, TP53BP1, POFUT1, RTN3, DNAJC7, EFHD2, SFXN3, EIF3I, RBM25, SMARCA5, CPNE2, PRKAR2A, PKN1, ARMC5, ARF1, MPP1, RCN1, BAG5, PAFAH1B1, IDH3G, RPL38, MYOF, H2BC21, STRAP, TUT7, BTF3, PALLD, APPL1, RHOG, CAPN1, ARAP3, RAB7A, RIGI, RPL26L1, ACOT9, SESTD1, TKFC, P4HA1, DNAJA2, TNPO3, GART, HNRNPM, CAMK1, GNB1, YWHAE, CASP6, NCF2, MTA2, PDCD6IP, WDR5, AP2A1, GLYR1, IFIT5, GALNT2, VDAC1, SKIC2, RPL22, VAT1, EIF4G1, NRM, MCM3, HSP90AA1, ATP6V0D1, RPL31, CDC73, NUCLEOLIN, SYNCRIP, UBE4A, BUD31, CAV1, AP2M1, MLEC, RUVBL2, SUPT6H, HK1, PRRC1, ARVCF, ESYT2, RAB5B, DMD, HNRNPK, CTNNA1, USP9X, RPS29, COL12A1, SRP72, ARHGEF7, CAPZA1, FTH1, ANKMY2, ATP5PB, TECR, EIF3CL, FGG, SLMAP, CISD2, TNPO1, HNRNPH2, KIF13B, RPN2, NDUFA13, UBA1, EPB41L2, PDS5A, SRP68, CACYBP, KPNA2, SUB1, RPSA, SMARCA4, CCT7, AP2S1, DNM1, ATP5F1B, RPS6KA1, UBR3, VPS52, FXR1, SYMPK, DDX19A, MFAP2, SRI, PPP1CB, HKDC1, DST, PDIA6, EXOC2, DYSF, KYAT3, DDX21, MKRN2, RASSF2, RBMX, CAPG, TINAGL1, HSPA12A, RPN1, RBBP7, PGAM1, U2AF1, LUC7L3, ECPAS, AP2A2, EYA3, RPL14, CASP3, PXDN, MYO1F, DHX58, COL4A1, SUCLA2, TNC, ATP1A1, UGP2, RPL18A, RPS27, ARHGEF6, ATG3, MYO9B, LRCH1, AGPAT1, GAPDH, HUWE1, VPS29, COL3A1, EIF3G, PSMD12, ARF6, DYNC1LI2, CORO1B, DDX1, SPARC, HSPA5, PSPC1, ANXA1, PGM5, TMEM33, DDX46, HMCN2, RPS19, CTNNBL1, TMED2, RPL23, TBC1D17, NSDHL, THOC6, RPL10A, YWHAB, EIF3A, DOCK7, FBLIM1, RSU1, PRDX5, THOC2, LIMS1, PSMC6, RAB3GAP1, BTAF1, HNRNPU, GSR, PPIB, ATL2, MVP, SART3, ACTN4, YWHAZ, KDM3B, LAMC1, RPL34, RING1, CHERP, VPS35L, CAND2, POR, PPP4R3A, PAXBP1, PPIL1, PURA, COPB1, PDCD6, RAB14, IK, VPS4B, LMAN2, PI4KA, PDE5A, SMARCE1, EIF1, RFC2, NCALD, FBN2, RAB18, GALE, IDE, FGB, ERLIN2, NME3, ALDOB, HEATR3, TUBB6, LOX, KTN1, COMMD2, NUP155, PDS5B, PUM1, DCN, THSD4, KPNA4, RALB, GMEB1, SMU1, DCAF7, RPS26, CLPX, CNBP, TFCP2, BTK, KLC1, HOOK3, CAMK2G, ARPC2, CTBP2, VPS33A, PTP4A2, GUK1, RPS2, RSAD2, PRELP, HDAC1, CROCC, GCN1, HNRNPA2B1, DAD1, RPS4X, CUL3, PRPF6, GNB2, MTTP, KLC4, CCT4, SORBS1, CAPNS1, MAP3K20, DDX54, VDAC3, OGN, SLC12A2, STT3B, CSNK1A1, MAGED2, RPL27, CPT1A, IWS1, ARHGAP25, PAFAH1B2, HSP90B1, TJP1, ARL2, STIM1, EPRS1, MTHFD1, FLNA, TERF2, ANKHD1, CRK, RTN4, CLIC4, CCT3, STOML2, P4HB, P3H1, MYO1B, NXF1, PPP2R1B, MAP2K4, ARFGEF2, FNTA, RPS8, CCT5, UBE2L3, PSMC5, MUC2, SYNPO2, EIF4A1, NAT1, H2BC15, PLEC, CSNK2A2, CDIPT, ECM1, SNRNP40, LRPPRC, SUCLG1, OGDH, PABPN1, SEPHS1, INPP4A, CHMP1A, CCT8, RPL18, RPL19, EIF2S2, ATG4B, TARDBP, LAMB1, RBM8A, TRA2B, TAB1, DARS1, RPL13A, UTRN, NUMA1, TOMM70, MARK3, SEC24D, SMARCB1, KIF5B, SNRNP70, NFYC, DHX16, DNAJC13, PSMA4, ERGIC1, CPS1, MTCH2, STAT5B, HNRNPA1, ADD3, EFEMP1, UBASH3B, NUP93, PTPA, YES1, PLOD1, USP39, BDH1, GOSR1, DYNLT1, DOCK9, PUS7, RPL4, P3H4, TGFBR2, CAPZB, ARID1B, EXOC5, U2AF2, VDAC2, PA2G4, BRIX1, EIF5B, HADHB, DDX3X, HSPG2, FIBP, PTPN1, HNRNPDL, YY1, SUGCT, FKBP8, RPL8, BUB3, QRICH1, COL1A2, VIRMA, RPS11, EMILIN1, EIF3M, VPS35, INTS3, OSTF1, RPL35, SNX18, CLIC2, CYB5A, MED12, PTPN12, IQGAP2, ESYT1, ATXN10, GSK3B, TWF2, SPTBN1, RPL37A, GFPT1, DYNC1I2, SEC11A, MYL12A, PLXND1, AIP, RPL11, PAPSS1, COL5A2, RPS6KA5, PSMD13, ADSS2, WASHC4, MFN2, CCAR2, SNX6, CS, NAGK, PDGFRB, ACO2, MAP4, EIF4A3, ABRACL, EXOC4, PFKL, RAB2A, PLOD3, CLTC, FBP1, CDC42, OLA1, MYLK, CALR, GANAB, CDK9, SRP54, PTK7, PSMD3, EXOC7, MAPK9, LIPA, DGKA, PPP2R5D, OGT, MYH10, SNRPN, COPA, POSTN, EPS8L3, PXN, PSIP1, DPYSL3, RPS7, HADH, LARS1, STAG2, RTCB, LCP1, VPS13C, CPNE1, PKM, CSRP1, LRP1, SNX1, PYGM, SMAP2, PRKAG1, SAMD4B, PTK2B, DYNC1LI1, RPS18, TNXB, HSPH1, LTBP4, PCYT1A, ILF3, PYCR1, ALDH1B1, COL4A2, SNRPD3, CELF2, SGCB, RCC2, TLN2, GORASP1, SSB, SACM1L, CBR3, EEFSEC, GSPT1, TBC1D23, CDK11A, XPO5, AHCTF1, SAR1B, RAC2, TRIM25, RAB27A, ARRB1, PRPF8, ILF2, BZW2, KPNA1, RELA, IST1, LGMN, RPL36A, PHB2, ARHGDIA, DERA, VIM, MAPRE2, ARHGAP9, AP3M1, UGDH, LRRC40, ABI1, NFATC1, TK1, TRIP11, CDK5, GALK1, PDK3, UFSP2, HNRNPL, WDR13, RARS1, GNE, NBEAL2, ACIN1, RAB23, EIF2S1, INTS1, LUC7L2, EIF3D, MYCBP2, COL14A1, SRPRA, ARHGEF2, MYH11, EEF1G, KARS1, SLC25A5, GLS, ANKFY1, PLS1, WDFY4, HADHA, PHB1, ANXA6, DPT, ACSS2, STAT6, RPS13, HNRNPH3, PPFIBP1, TUBGCP2, KIF2A, CDK6, RXRB, MYO1C, ACOT7, SRSF10, VPS16, GOT2, EEF2, SPATS2L, RPS10, MAPK14, TRAP1, PFKP, ACTN1, SNRPD2, FMO1, ELAVL1, LMNB2, SYNM, VPS11, PHLDB1, PLXNB2, TMEM109, PARP1, PGK1, PRKCD, CTSD, HCFC1, CSK, PRKAA1, NACA, PCK2, GNAS, CRELD1, RRBP1, IARS1, NCAM1, RRAGA, RPS25, DPM1, HNRNPH1, PPIL3, RAP1A, RPS17, NCKIPSD, PPIL4, ROCK2, CAPN2, CSNK1E, VIL1, SNRNP200, GNAI2, PTBP1, STK39, RAD21, FMNL1, TTLL12, HNRNPF, ASS1, TUBB3, TRIM3, STAT1, ELP3, SSR4, TBC1D5, HCK, SRSF6, SAR1A, GET3, PXK, G3BP1, RPL35A, DDX18, ANK1, COL6A5, SH3GLB2, PCBP1, PPP6R3, DLAT, ELOC, CAPRIN1, SURF4, PSMD4, G3BP2, YWHAH, STK38, TGM2, SDHA, NUBP2, ACTR1A, DNM2, IGF2BP2, CKAP4, POLR2A, CAP1, TBL2, PSMA6, ARL1, FKBP2, CSDE1, HBS1L, EIF2D, LSM8, ELMO2, DDX6, MON2, LOXL1, AXL, CKAP5, LMOD1, DES, IDH2, YWHAG, DNAJB4, UBTF, SNRPG, CHD4, CUL4A, ARL8B, UQCRC1, RPL6, GRB2, CALU, H4C1

Column: 41467_2019_13605_MOESM4_ESM.xlsx-Fig2B-Gene_names
Caption: after decellularization, a mass spectrometry analysis was performed on the powder form, before pepsin digestion**1**  Supplementary Data 1
Genes (25): LAMC1, FBN1, COL1A1, COL2A1, LAMA4, COL21A1, COL6A3, FN1, LAMB2, LAMB1, COL14A1, COL3A1, COL6A2, COL4A2, COL4A6, COL6A5, COL5A2, COL6A1, COL5A1, COL4A1, FBN2, COL1A2, COL6A6, COL12A1, LAMA5

Column: 41467_2019_13605_MOESM4_ESM.xlsx-Fig2C-Gene_Name
Caption: after decellularization, a mass spectrometry analysis was performed on the powder form, before pepsin digestion**1**  Supplementary Data 1
Genes (144): CANX, PFKP, OGN, GAPDH, COL3A1, LGALS3, TINAGL1, TNC, RPL11, ARF4, RPL12, ZRANB3, POSTN, NID2, RPS16, COL5A2, RPL22, GARNL3, LTBP4, HSPB1, RPS10, RAB8A, PLEC, DCN, HSP90B1, HSPA5, COL6A5, DCD, FN1, VIM, RANBP3L, AGRN, RANBP6, COL6A3, PXDN, DDX5, ATP5F1B, HADHA, LMNA, HSPD1, VCAN, CCT2, FBN1, PRELP, SFPQ, EFEMP1, HNRNPK, THSD4, RPL35A, HSPA9, RANBP9, HSP90AA1, FLNA, RPL23, NID1, COL5A1, RPS3A, ATP5PO, RPS15A, LOXL1, ECM1, P4HB, MLIP, RPS18, CFL1, EEF2, TGFB1I1, LAMA4, TGM2, CTSD, RPS3, RPS7, DYNC1H1, FBN2, ILK, RPS5, MYL6, CCT6A, SLC25A5, TUBB, EMILIN1, HSPG2, RPL9, HSPBAP1, RAN, RPL27, COL12A1, COL4A1, TNXB, RPS11, HSPA8, EFTUD2, DPT, RANBP17, BGN, HNRNPM, RPS19, RANGRF, LAMB2, RPS4X, VWF, RANBP10, LAMB1, RPN1, COL1A2, H4C1, FLNB, LAMC1, COL6A1, SLC25A6, CALR, TGFBI, RANBP1, ATP5F1A, GANAB, CKAP4, HNRNPU, LAMA5, ASPN, LGALS1, DSP, COL1A1, COL14A1, RPS20, JUP, COL21A1, ZRANB2, ANXA2, MYH9, EIF4A1, RPS25, RPS14, PRDX1, RPS13, RANBP3, CLTC, RAC1, COL6A2, FBLN5, RPL30, COL2A1, RANGAP1, PKM, COL4A2

Column: 41467_2019_13605_MOESM4_ESM.xlsx-Fig2D_1-Log10_iBAQ
Caption: after decellularization, a mass spectrometry analysis was performed on the powder form, before pepsin digestion**1**  Supplementary Data 1
Genes (123): PRDX1, NID1, RPL30, COL12A1, GANAB, RPS3A, EIF4A1, EFTUD2, BGN, RPS11, ILK, NID2, RPS19, COL1A2, TINAGL1, RPS5, PLEC, PXDN, COL2A1, HSPG2, HSPA5, RPL35A, TNXB, HSP90B1, LOXL1, COL4A1, VWF, CCT2, COL6A1, RPS10, TNC, HSPD1, RPL12, RPL27, FLNB, RPN1, COL6A2, DDX5, ARF4, COL6A5, RPS13, HSPA8, TGFB1I1, LAMA4, RPL22, RANBP1, COL5A1, RPL23, COL4A2, RPS18, ASPN, RAN, DCD, CCT6A, TGM2, ANXA2, MYH9, VIM, CKAP4, COL5A2, COL6A3, FN1, LAMB2, LAMB1, GAPDH, TGFBI, LMNA, LTBP4, CANX, FBN1, RPS3, FBLN5, CALR, EEF2, MYL6, RPS7, DYNC1H1, SLC25A6, EFEMP1, OGN, POSTN, SLC25A5, COL21A1, HSPB1, COL3A1, COL1A1, EMILIN1, RPS15A, LAMA5, DCN, CLTC, RAC1, RPS25, RPS14, LGALS1, HNRNPU, DSP, P4HB, LAMC1, FBN2, DPT, RPL11, AGRN, THSD4, COL14A1, PRELP, PFKP, HNRNPK, HSP90AA1, VCAN, ECM1, RPS16, CFL1, FLNA, TUBB, CTSD, RPL9, H4C1, LGALS3, HNRNPM, JUP, RPS20, RAB8A
